Paper: PMC9329618
Gene lists read by software from the paper's tables and supplementary files (Rummagene). Names were converted to human gene symbols, whatever the organism studied; row order is not kept.

Column: DataSheet_2.xlsx-Table_S3-Supplementary_Table_3_List_of_differentially_expressed_genes_between_tumor_and_adjacent_tissue_from_17_patients
Caption: Click here for additional data file
Genes (300): CCL11 PLCL1 CKB IRS4 EPM2AIP1 HOXB8 PPP2R3A ATP4A CXCL3 FXYD6 GUCY1A1 AREG AMPD1 RELN ADH1B HDC NKD1 ADHFE1 KRTAP5-1 TTN AGRN GPRC5D AFF3 ETV5 PGA3 SLC60A1 KRT16 BOP1 NOXO1 ADCY3 NR3C1 ACSM5 H3-7 PHF21B GSTA2 CXCL17 SCUBE2 FNDC5 FILIP1L CYP1B1 RGS13 SYNE1 AQP10 SERPINA4 LIF KRT80 SPART FAM107A PLEKHG5 FMOD HOMER2 RAPGEF4 CCDC80 ADGRL2 CD22 ZNF385B MELTF DDR2 MCTP1 LIFR WASF3 LAMC2 TENM3 CD52 SLIT3 MAP6 MAMDC2 PLOD2 CREBRF GPC3 MYRIP FBLN1 THBS2 RBPMS2 TBC1D9 EFEMP1 CPA2 GRIN2D ASCL2 SCTR ZNF703 ESR1 CTNND2 PGA5 RORA ALPK2 TPSB2 KCNA3 CADM2 GLP2R UNC5D SORBS1 CRYAB LIPF LAMA2 CYLD HSPB7 QKI GAL3ST2 SLC4A11 CCKBR MS4A1 PTGER3 TENM4 RAP1GAP PHGDH KRT17 HPN CLIC6 CEP85L FBLN5 ATP6V1C2 KLK10 ALDH1A1 TRPM3 NRARP ATP4B GLUL RAB11FIP2 COL14A1 IL6ST EVC ABLIM2 WNK4 CCNE1 CFH CLDN1 PPP1R1B GSTA1 CYP7B1 PLSCR4 ZEB2 MSX2 GREM2 SFRP1 KLF15 POU2F2 PLK3 DTNA CPQ NEXN NIBAN1 HRH2 GNG7 GUCY1B1 CNKSR2 GPR141 ABCA6 TMEM119 C5 SYNPO2 APLP1 C22orf23 DES HMGA1 TPSD1 TMT1A CLCNKA ZBTB16 ARHGAP39 AMH PTGDS KCNA10 TET1 GBGT1 MEF2B ZNF165 PTPRZ1 PGC KCNE2 SAPCD2 CEMIP TNS4 ARHGAP8 FGF7 ADAM28 COBLL1 FCMR C16orf89 ABI3BP KLK6 DMD PTPRN NCAM1 ESRRG CXCL12 CHGA CXCL1 PPP1R16B CAPN12 CNR1 CTXND1 GRIP2 SLC9A4 KCNMB2 HPDL GSTM5 TENT5C ATOSA NELL2 CYFIP2 EVPL POC1A GJB3 BACH2 RBPJL STOX2 EVI2B SULT2B1 MSLN FOXC1 SCN3A ABCA8 IGFBP5 EDARADD RDX CSRNP3 COL2A1 RECQL4 GAPT NIN SETBP1 LMNA PKDCC CCDC141 TUBB4A PBX3 FRMD1 LRFN4 RUNX2 LCN10 HLA-DOB TXNIP SP140 EPHA2 GPRC5A FOSL1 MUC12 ASXL3 CDC25A ESRRB COL7A1 RASIP1 EPHB2 SACK1H EAF2 RAB30 DUOX1 KLK7 FMO3 STAP1 MAPK15 FMO2 SMIM38 CBLIF PGA4 CACNA2D3 GHRL FUT9 SIT1 TEX14 ZFPM2 ZSCAN26 ANXA9 ACTG2 EFCAB13 RMI2 PDE1A PDE3A PGGHG ETV4 HSPB8 PLAG1 GRIA4 CBX2 TFAP2A KCP DYNLT4 PLN DOCK2 TIMP3 TNXB TRIM29 CLXN EPPK1 EVL ANKRD13B KRT7 IRX3 PLIN5 SLC52A2 LRATD1 ARHGAP10 FGD1 CD36 TOX2 SESN3 SYNGR1 TCF4 EPHB4
